Paper: PMC2891367
Source: Rummagene, which extracts columns of genes from supplementary tables. Genes are given as human symbols even where the study used another organism, and not in the table's order.

Column: v1.xml-TABLE_2-1Symbol
Genes (26): LPXN MAGOH CFLAR STK4 SUMO3 UBE2D3 NUFIP2 LCP2 NOS1 HLA-C PLAAT4 TGFBR3 BEND3 PDIA3 RAD23B ALYREF PAIP2 UBE2N NSFL1C UBE2L3 UBC PDPN CETN2 TSLIG3A UBA1 RFFL
